Paper: PMC4329387
Gene lists read by software from the paper's tables and supplementary files (Rummagene). Names were converted to human gene symbols, whatever the organism studied; row order is not kept.

Column: nan0041-0201-sd4.docx-0-Gene_Symbol
Caption: List of differentially expressed gene in PLS fibroblasts compared to controls categorized according to biological function
Genes (172): BIRC5, MFF, TMEM87B, MAP3K8, RUVBL1, SULF1, TBC1D5, ZNF333, ARPC4, PDE4D, SERPINB9, CCL26, DPYSL4, ANKRD12, PTER, KCND2, LYSMD2, HGS, PLXNA4, ARG2, COL5A1, WSB1, SPIDR, RBM39, ERAP1, ANKRD11, USP37, KLF9, TENT5A, INSIG2, GXYLT2, SPEN, MSI2, CFAP96, PHLDA1, FAM184A, HOXD10, TNNT1, CARMIL1, SLC25A36, PKIA, MMP3, SLC2A3, MED31, MUC20, IL7R, MMP12, ZFP90, FBLN7, ITGA2, CDK13, GNAS, TCF7L2, NADK, ARNT2, OTUD1, NEK7, PDC, IGFBP2, MICA, TYRO3, HOXA4, N4BP2L2, CHST7, COL4A4, GAL, LGALS8, PPP1R13L, AK4, GPC6, ITCH, LTN1, EFEMP1, NAV1, RBMS3, PDE7B, FAABTP, CNN3, NPR3, PLSCR4, AK1, JAM2, PTGS2, PTCH1, RFLNB, ZNF814, ZNF281, TMEM38B, KCTD11, BCL11A, ADGRG6, ATP2B4, H2BC9, LTBP1, XPA, KCTD20, RORA, IGF2BP1, FOXL2, ZNF667, PNPO, BCL2, PGM2L1, TCF7L1, TLDC2, MBOAT2, ADGRA2, MMP10, KCNE4, COCH, SEPTIN6, PRSS23, LRRC75A, COL4A2, BGN, EEF1AKMT3, SCD5, SEMA6D, PRKCI, TOMM22, CENPV, UNC13B, ADAM32, RHOBTB3, CTTN, TAF9B, G3BP1, FOXP1, DNAJC7, COL5A2, NME1, B4GALT1, RGMB, ITPR3, ZNF395, PNISR, ARID2, SRPRB, TRNP1, FOXN3, BOP1, SOX8, FNBP1L, ZSCAN18, DST, RNF10, INF2, PRKDC, MEIS3, BEND5, IRS2, LRATD2, ZNF331, CCDC157, EBP, ANKRD28, ADARB1, MXI1, MAPKAPK3, IFITM1, VMP1, CAMK2N1, NUAK1, CTNNB1, BCL3, PSMB3, DPYD, GATAD1, SLC16A6, HTATIP2, ZBTB43, FADS2

Column: nan0041-0201-sd3.docx-0-Gene_Symbol
Caption: List of differentially expressed gene in SALS fibroblasts compared to controls categorized according to biological function
Genes (339): ZNF12, TNNT1, MICA, PRKAA2, LRRK1, RBBP6, TCF7L2, RHOBTB3, DLEC1, LSM4, HCFC1R1, PLK3, KHSRP, SHROOM3, NELFA, ZNF333, ZFHX3, SAP30L, BEND5, PDCL2, GNB4, LLGL1, EXOSC4, MIDN, ZNF93, BLTP1, ROBO3, PENK, DENND11, ATRX, GXYLT2, TPR, PRPS2, PSMC3, POGZ, CENPI, ZNF551, CFAP96, VEZF1, DNAAF9, PPA2, ITCH, MMP3, HIC2, SP1, HNRNPM, ZNF652, PLXNA4, OSBP2, CRIM1, EMP3, ZFP90, MROH1, SLC39A14, EFR3A, DAAM1, EEF1AKMT3, GPX1, ANKRD11, PALLD, FOS, CRY1, ADGRA2, ZNF493, NXF3, LGALS8, ARID2, UBE2R2, TMEM267, SASH1, CDC42EP5, SRPRB, COCH, GPR135, TMEM38B, SCD, ZNF618, N4BP2L2, ASTN2, KCTD11, SPATA2L, CARMIL1, ATF5, FOXO3, SLC25A37, RASA2, SAV1, ZNF281, LRP11, ZNF814, ANKRD13A, CMIP, LTN1, SOX8, PSMB4, MED31, LRATD2, CYS1, RBPMS, TSLIG3A, URI1, GAL, BBIP1, GRAPL, ANKRD17, BPTF, KDM2A, PRMT7, OTUD1, G3BP1, SPEN, PRR16, BKGD, SH3BP5, WSB1, EXT1, ADAMTSL1, MUC20, RALBP1, NR4A3, BCL3, YIPF2, DPYSL4, TFAP2B, MAP3K20, AKAP13, TRIM4, PHLDA1, ZBTB7A, BRD3OS, SFXN1, GSDMB, PTER, ARNT2, FADS2, RBM39, TOMM22, SLC25A36, NFIB, THUMPD1, DICER1, AIG1, STEAP3, WNT5A, KAT6B, KCTD20, MCL1, PHYKPL, PCGF3, NPR3, EIF5B, ZNF708, GTPBP4, LATS2, TRA2A, SESTD1, SEPTIN6, DAB2, ZNF331, KMT2E, PNRC1, RPN1, ZNF395, HNRNPD, BCOR, CALD1, ZFP36L2, ANKRD12, ESR1, KCND2, ZNF264, WFDC2, DDAH1, EP300, IFITM1, GATAD1, NARS2, YAF2, PPFIBP1, SERPINE1, ACTN4, FBRSL1, SCD5, HIF1A, S100A10, TBC1D5, SIPA1L2, TRIM59, MYO1C, PGK1, CSNK1A1, PHF10, INSR, MMP12, CDC42, MBNL1, RC3H2, MZT2B, PLSCR4, TGFA, TTC3, EBP, WTAP, SKIL, MED28, C1orf56, ZNF791, FIBCD1, MET, PPIG, ZNF385D, ARHGAP26, BIRC5, RNF10, FOXP1, FUS, NFIX, IGF1R, PCNX3, PDE7B, LRRC75A, FAM184A, PNISR, MARK4, ADAM32, SCN11A, IL12RB2, SPTBN1, XPA, H2BC9, PTCH1, ZNF667, PITPNB, RYR3, MXI1, CTBP1, PNPO, DGCR8, CCL26, PBRM1, CENPV, FBXO16, RARA, JAM2, TAF15, ASH1L, CIB3, UNKL, FOXN3, ZSCAN18, CYLC1, DLST, TCF12, NDUFS7, B4GALT1, ZFYVE9, SMURF2, QKI, GALR1, FBXL14, CCDC149, CCDC157, PGM2L1, HOXD10, H4C2, TCF4, IRX3, ZNF595, SELENOT, AKR1C4, TRNP1, ANKRD28, ANTXR2, ERF, IGF2BP1, PPP1R3C, AHNAK, ZBTB35, ITGAV, HNRNPU, SNRPA1, CCT5, PER2, TCF7L1, CUEDC1, MSMO1, FAABTP, MARCHF6, NREP, AK1, RFLNB, NSD3, ZNF91, ZNF292, COX20, TAF9B, RBMS3, MTF2, PRRT2, KLF9, WFDC6, TSHZ3, GATAD2B, GNAS, ZCCHC2, RECK, DNAJC7, PDC, NDUFS8, FOSL2, PTPRS, ACSBG2, ZFC3H1, SERPINB9, PTPRF, MINK1, IGF2BP2, FBXO21, CMTM4, CPSF6, ALMS1, SEMA5A, TENT5A, NAV1, KIAA1217, ATP2B3, PDCD6, RSBN1, NEK1, EIF1, MFF, DLC1, HERC6, ARHGEF10, MORF4L2, ANKRD10, DUSP1, PPP1R2, CDK13

Column: nan0041-0201-sd2.docx-0-Gene_Symbol
Caption: Q-PCR primers used for validation of gene expression changes
Genes (12): IGF1R, ARNT2, PRKAA2, ARNT, HIF1A, BPTF, PGK1, VEGFA, ACTB, FADS2, FUS, DICER1
